Paper: PMC12048643 (part 5 of 15)
Gene lists read by software from the paper's tables and supplementary files (Rummagene). Names were converted to human gene symbols, whatever the organism studied; row order is not kept.

Column: 44318_2025_409_MOESM3_ESM.xlsx-regulonTargets-ETS1
Genes (1368): A2M ABCA6 ABCC9 ABCD1 ABI3 ABLIM3 ACE ACKR5 ACP5 ACSS1 ACSS3 ACTN1 ACTR2 ACTR3 ACVRL1 ADAM15 ADAM19 ADAMTS4 ADAMTSL1 ADAMTSL2 ADARB2 ADCY4 ADGB ADGRA2 ADGRB1 ADGRE5 ADGRF4 ADGRF5 ADGRL4 ADORA2A ADPRH ADRA2A ADRB3 AFAP1 AFAP1L1 AFF1 AGBL1 AGFG2 AGPAT2 AHR AIF1 AIM2 AKAP13 AKAP19 AKIP1 AKNA AKT1 AKT3 ALS2CL AMIGO2 AMPH ANGPTL4 ANGPTL6 ANKDD1A ANKRD33B ANKRD55 ANKRD6 ANKS1B ANO1 ANTXR2 AP1B1 AP1S2 AP2A2 AP2S1 APBB2 APC APCDD1 APLNR APOL3 APOLD1 AQP10 ARAP1 ARAP3 ARC ARF6 ARFIP1 ARHGAP15 ARHGAP23 ARHGAP27 ARHGAP29 ARHGAP31 ARHGAP4 ARHGAP9 ARHGDIA ARHGDIB ARHGEF1 ARHGEF12 ARHGEF15 ARHGEF2 ARHGEF25 ARHGEF3 ARHGEF40 ARHGEF6 ARHGEF7 ARID5A ARL4D ARL6 ARMC7 ARPC1B ARPC2 ARPC3 ARRB1 ARSL ART3 ASAP2 ASB9 ATP2A3 ATP6V1B2 ATP6V1C2 ATP8A1 ATP8B1 ATPAF2 ATXN7L3 AUTS2 AZIN2 B3GNT2 B3GNT5 B3GNT7 B4GALT4 BAALC BACC1 BACE2 BATF BBX BCAR3 BCL11A BCL11B BCL2 BCL3 BCL6B BCL7C BDNF BEGAIN BEND7 BET1 BEX1 BGN BHLHE40 BLACAT1 BLCAP BMP2K BMP7 BMPR2 BRI3 BTBD10 BTK C14orf119 C14orf132 C1QTNF6 C1orf167 C1orf94 C2CD4D C2orf66 C8orf58 CA8 CABLES1 CACNA1B CACNA2D3 CALB1 CALCR CALCRL CALM1 CALN1 CAMK1 CAMK1D CAMK2A CAMKK1 CAMKK2 CANT1 CAP1 CAPN12 CARD10 CARD11 CARD6 CASKIN2 CASP10 CASP8 CASQ2 CAV1 CAV2 CBL CC2D1B CC2D2B CCDC159 CCDC51 CCDC71L CCDC81 CCDC82 CCDC85A CCDC85B CCDC88C CCL20 CCM2L CCND1 CCND3 CCNY CD109 CD1D CD34 CD4 CD40 CD48 CD58 CD6 CD69 CD79B CD81 CD9 CD93 CDC34 CDC37 CDC42BPB CDC42EP1 CDC42SE1 CDH13 CDH26 CDH5 CDK17 CDK2AP2 CDK9 CDKL1 CDKL5 CDR2L CDYL2 CEP170B CEP68 CER1 CFAP206 CFLAR CFP CHL1 CHRM3 CHST1 CHST12 CHST15 CHST3 CHST7 CHSY1 CIB1 CIMAP1D CISD3 CLDN5 CLEC11A CLEC14A CLEC1A CLEC1B CLIC1 CLIP2 CLSTN3 CLVS1 CMAS CMIP CMKLR1 CMTM3 CMTM8 CNGA3 CNGA4 CNKSR3 CNRIP1 CNTNAP2 COCH COL13A1 COL15A1 COL25A1 COL27A1 COL4A1 COL4A2 COL5A2 COLEC10 CORO1B CORO2B CORO7 COTL1 COXFA4L3 CPB1 CPNE2 CPNE8 CPO CPT2 CPTP CREB5 CREBL2 CREG2 CRHBP CRIM1 CRMP1 CRY1 CRYBA4 CSF2RB CSMD2 CSRNP1 CST11 CTSK CTTNBP2NL CX3CR1 CXCL2 CXXC5 CYP1A1 CYP26A1 CYP2S1 CYRIA CYSLTR1 CYTH1 DACT2 DBX1 DCBLD1 DCHS1 DCLK2 DEF6 DENND4A DGKH DGKZ DHRS9 DIAPH2 DISC1 DKK1 DKK4 DLC1 DLL4 DNAH1 DNAJA4 DNAJB5 DNAJC15 DNASE1L3 DNM3 DNMT3B DOCK11 DOCK4 DOCK6 DOK1 DOK3 DPEP2 DPP3 DRAM1 DSCAM DUSP18 DUSP4 DUSP5 DUSP7 DYNLT5 DYRK4 DYSF EBI3 ECM1 ECSCR EDIL3 EFCAB14 EFCC1 EFNA1 EGFL7 EHBP1L1 EHD3 EIF3G ELF4 ELK3 ELL2 ELOVL1 EMCN EMILIN1 EMP1 EMX1 ENC1 ENG ENPP4 ENTPD1 EOGT EOMES EPHA1 EPHA2 EPHB4 EPHX1 EPHX4 EPN2 ERBB4 ERG ERICH3 ESAM ESM1 ESYT1 ESYT3 ETS1 ETS2 ETV4 ETV6 EVA1A EVA1B EXOC3L1 EXOC3L2 F11R F2R F2RL2 FAM107B FAM110D FAM124B FAM167A FAM171A1 FAM171B FAM177B FAM219A FAM222A FAM24B FAM78A FAR2 FAT4 FBLIM1 FBXL19 FBXO34 FCER1G FCN3 FERMT3 FES FGD5 FGF17 FGF23 FGF8 FHIP2A FHL3 FHOD1 FILIP1 FLI1 FLNB FLT1 FLT4 FLVCR2 FMNL1 FMNL3 FNBP1 FNBP1L FOLR2 FOXN4 FOXO1 FRMD6 FRMD8 FRMPD2 FSCN1 FSIP1 FTH1 FUT1 FUT4 FXYD5 FYN FZD10 FZD7 FZD8 FZD9 GAB1 GAB2 GAB3 GABRB3 GABRR2 GAD1 GADD45B GAL3ST4 GALM GALNT18 GARRE1 GAS2L1 GATA6 GBX1 GDAP1 GDPD5 GFI1B GFOD1 GFOD2 GID4 GIMAP1 GIMAP2 GIMAP4 GIMAP5 GIMAP6 GIMAP7 GIMAP8 GIPC3 GIT1 GIT2 GJA4 GLRA2 GLYCTK GMFG GNA11 GNA12 GNAI1 GNAI2 GNAO1 GNAT2 GNAZ GNB1L GNB2 GNG11 GNL1 GPN2 GPR108 GPR137 GPR19 GPR4 GPRC5B GPRIN1 GPSM3 GRAMD1A GRAMD1C GRAP2 GRB10 GRIK2 GRIN2B GRK2 GRK5 GRM1 GRP GRPR GRSF1 GSC GSDMD GSTO1 GYG1 GYPA GYPC GYPE HAPLN1 HAPLN3 HCLS1 HDAC7 HECA HEG1 HERC1 HEY2 HHEX HIBCH HID1 HIPK2 HK1 HLX HMBOX1 HMOX2 HOMER2 HOMER3 HOPX HOXA2 HOXB7 HPCAL1 HPGD HPS3 HROB HS3ST1 HS3ST2 HS6ST1 HSPA12B HSPB1 HSPG2 HVCN1 HYAL2 ICA1 ICAM1 ICAM2 ID1 IDH1 IER2 IER3 IFFO2 IFI16 IGF1R IGFBP2 IGFBP4 IGIP IGSF9B IL16 IL17RD IL1R1 IL27RA IL33 IL4I1 IL4R INF2 INPP1 INPP5D INPP5K IPCEF1 IQGAP2 ITGA10 ITGA4 ITGA5 ITGA9 ITGBL1 ITIH5 ITM2A ITM2B ITPKB ITPR3 ITPRIP ITPRIPL2 ITSN2 JAG2 JAK1 JAK3 JAM2 JAM3 JPH1 KALRN KANK3 KAZN KBTBD11 KCNC4 KCNJ5 KCNK18 KCNK6 KCNMB4 KCNQ1 KDR KIAA0408 KIAA0825 KIAA0930 KIF26A KIF9 KIFC3 KL KLF10 KLF2 KLF3 KLF4 KLF6 KLF7 KLF8 KLHL3 KLHL4 KLHL6 KMO L1CAM LAMC3 LAPTM5 LASP1 LBR LDB2 LDLRAD4 LDLRAP1 LENG9 LGALS8 LHX1 LHX8 LIFR LIMCH1 LIMD2 LIMK1 LIMK2 LIX1L LMBR1L LMO1 LMO2 LMX1B LONRF3 LOXL2 LPAR6 LPL LRCH1 LRFN3 LRFN5 LRIG1 LRIG3 LRP10 LRP11 LRRC2 LRRC4 LRRC8A LRRC8C LST1 LTB LTBR LUZP1 LXN LYL1 LYN LYPD1 LYSMD2 LYVE1 LZTS1 MAFG MAGI2 MAGI3 MAML2 MAMLD1 MAN1C1 MANSC1 MAP1S MAP2K1 MAP3K11 MAP3K3 MAP3K5 MAP3K6 MAP4K2 MAP4K4 MAPK11 MAPK13 MARCHF4 MARCKS MARK4 MAST4 MBNL2 MBP MCAM MCF2L2 MDFI MDFIC MDGA1 MDGA2 ME2 MECOM MED18 MEF2C MEF2D MEX3B MFNG MGAT1 MGST2 MICALL1 MID1IP1 MID2 MINK1 MIXL1 MLKL MLLT6 MLPH MLXIP MME MMP14 MMP24 MMP28 MMRN1 MMRN2 MPL MPP1 MPRIP MRC1 MSN MTCL3 MTHFSD MTM1 MTMR14 MTMR6 MTSS1 MTUS1 MXRA5 MYB MYBPHL MYCT1 MYH9 MYL12A MYL12B MYLK MYO1C MYO1E MYO6 N4BP3 NAB1 NALCN NAPG NBEAL2 NBL1 NCKAP5 NCKIPSD NDEL1 NECAP2 NEDD4 NEFH NEK3 NETO2 NFATC1 NFIB NFKBIA NFKBIE NHERF2 NHLH2 NHSL2 NID1 NIPA2 NIPAL2 NKD2 NLGN1 NLRC3 NLRP1 NODAL NOL4L NOSTRIN NOTCH1 NOVA2 NPAS2 NPDC1 NPR1 NPW NR3C1 NR5A2 NRARP NRG3 NRGN NRP1 NRP2 NRROS NT5DC3 NT5E NTAN1 NTN1 NTN4 NTNG2 NTS NUDT14 NXF3 NXN NXPH4 NYAP1 OAS3 OAT ODAD2 OGFOD2 OIT3 OLFM1 OPA1 OR51E1 OR6S1 ORAI2 OSBPL10 OSBPL6 OSBPL7 OSMR OSTF1 OTX2 OXR1 OXTR P2RX7 P2RY1 P3H2 PACSIN2 PALD1 PAPSS2 PAQR4 PARVB PCDH1 PCDH10 PCDH12 PCED1B PCSK6 PDE2A PDE4B PDE6G PDE8A PDE9A PDGFB PDIA5 PDLIM1 PDLIM2 PDP1 PDZD2 PDZRN4 PEA15 PEAK1 PEAR1 PECAM1 PELI1 PFN1 PHLDA1 PHLDB2 PI16 PI4K2B PIEZO2 PIK3C2B PIK3CB PIK3R5 PIM2 PIM3 PIP4K2A PITPNC1 PITPNM2 PKM PKN1 PLA2G3 PLAC9 PLAGL1 PLAU PLCB2 PLCB4 PLCL1 PLD2 PLEK2 PLEKHG1 PLEKHO2 PLLP PLPP3 PLPP4 PLPPR2 PLSCR1 PLSCR3 PLSCR4 PLVAP PLXND1 PMEPA1 PMP22 PNP POLD4 POMP POU6F1 PPFIBP1 PPM1F PPP1CA PPP1R12C PPP1R16B PPP1R18 PPP1R35 PPP1R9B PPP2R5B PRCD PRCP PRDM14 PRDM16 PREX1 PRKCH PRKD2 PRKD3 PRND PROB1 PROCR PROSER2 PRR29 PRR5L PRRG1 PRRT2 PRSS22 PRUNE2 PSAPL1 PSAT1 PTCHD1 PTCHD4 PTCRA PTGDR2 PTGS2 PTP4A3 PTPN12 PTPN14 PTPN9 PTPRB PTPRE PTPRM PXN PYCARD QPCT QTGAL RAB11A RAB13 RAB15 RAB1B RAB30 RAB32 RAB33A RAB3B RAB3D RAB3IL1 RAB8B RABEP2 RAC2 RALA RALB RALGDS RALY RAMP2 RAPGEF1 RAPGEF3 RAPGEF4 RAPGEF5 RAPH1 RARA RARG RASA3 RASAL2 RASGEF1B RASGRP2 RASGRP3 RASGRP4 RASIP1 RASL12 RASSF2 RASSF9 RBM34 RCAN2 RCBTB2 RCSD1 RDX RECQL RELA RELB RENBP RFPL2 RFPL3 RFTN2 RGL2 RGS10 RGS19 RGS3 RGS6 RHBG RHOB RHOBTB1 RHOBTB3 RHOC RHOG RHOH RHOJ RIMS3 RIN2 RIN3 RNASE1 RNF122 RNF125 RNF144A RNF181 RNF182 ROBO4 ROPN1L ROR2 RPGR RRAS RRP9 RTKN RYR1 S100A11 S100A13 S100A16 S100A3 S100A4 S100A6 S1PR1 S1PR5 SACM1L SAMSN1 SASH1 SCARF1 SCML1 SCN3B SCN9A SEC14L1 SEC16B SEC61B SEL1L3 SEMA4C SEMA5A SEMA5B SEMA6C SERHL2 SERPINB1 SERPINB9 SEZ6 SGK1 SGTB SH2B3 SH2D3C SH2D4B SH3BGRL3 SH3BP2 SH3BP4 SH3RF3 SH3TC1 SHANK3 SHC1 SHE SHISA6 SHKBP1 SHOX2 SHROOM4 SIDT2 SIGIRR SIGLEC5 SIPA1 SIX2 SKAP2 SKIL SLC12A3 SLC16A13 SLC16A5 SLC18A1 SLC20A1 SLC22A15 SLC22A3 SLC25A19 SLC25A45 SLC25A53 SLC27A2 SLC27A3 SLC2A6 SLC2A8 SLC2A9 SLC35F3 SLC35F6 SLC35G1 SLC35G2 SLC36A1 SLC38A5 SLC38A8 SLC39A8 SLC43A3 SLC44A1 SLC46A3 SLC48A1 SLC4A10 SLC4A11 SLC4A1AP SLC5A4 SLC8B1 SLC9A1 SLC9A5 SLC9A9 SLCO2A1 SLF1 SLF2 SLFN14 SLU7 SMAGP SMG6 SMG9 SMOX SMTN SMTNL1 SMURF2 SNAP23 SNAP25 SNCAIP SNCG SNN SNRK SNRPB2 SNRPN SNX11 SNX16 SNX18 SNX3 SNX9 SOCS3 SORBS1 SOST SOX18 SOX5 SOX7 SP110 SP5 SPACDR SPDL1 SPIRE1 SPNS2 SPRY4 SPSB2 SPTAN1 SPTBN1 SRGAP1 SRGAP3 SRGN SRPX SSC5D SSH2 SSR3 ST3GAL2 ST6GAL1 ST8SIA4 STAB1 STAB2 STARD3 STARD8 STAT3 STAT5A STAT6 STEAP3 STIL STIM1 STIM2 STING1 STK10 STON2 STXBP1 STXBP5 SUCLG2 SULF2 SULT1C4 SWSAP1 SYNE1 SYNGR4 SYNPO2 SYT11 TACC1 TAF3 TAGLN2 TAMALIN TAOK2 TAOK3 TAPBPL TBC1D8 TBC1D9 TBXA2R TCEAL1 TCF15 TCF7 TCIRG1 TCTN3 TDRD10 TDRD7 TDRKH TEC TECPR1 TEK TENM2 TEP1 TFPI TFPI2 TGFB1 TGFB1I1 TGFBR2 TGIF1 TGM2 THBD THSD1 THY1 TIAM1 TIE1 TIGD4 TIMP3 TIPE1 TIPE3 TJP1 TLDC2 TLE1 TLE2 TLN1 TLR4 TM2D2 TM4SF1 TM4SF18 TM6SF1 TMA7 TMBIM1 TMBIM6 TMC6 TMC7 TMC8 TMCC3 TMEM108 TMEM132D TMEM154 TMEM158 TMEM165 TMEM204 TMEM229A TMEM243 TMEM255B TMEM44 TMEM65 TMEM74B TMEM87B TMOD1 TMOD2 TMSB10 TMSB4X TNFAIP1 TNFAIP2 TNFRSF11A TNFRSF1A TNFRSF1B TNFRSF21 TNFSF10 TNFSF13 TNIK TNK2 TNPO1 TNR TNS2 TNS3 TNXB TOR4A TP53INP2 TPM4 TPP2 TPST2 TRAF4 TRIB3 TRIM8 TRIP10 TRPS1 TSC22D3 TSKU TSPAN11 TSPAN12 TSPAN14 TSPAN18 TSPAN7 TSPO TTC39B TTYH3 TUBB2A TUBB4B TUBB6 TWF2 UBASH3B UBE2J1 UBE2L3 UBE2M UBL3 UBL4B UBTD1 ULK3 USHBP1 USP12 USP18 USP3 USP31 VAMP4 VAMP5 VAMP8 VANGL1 VANGL2 VASH1 VASP VAV1 VAV3 VPS37B VRTN VSIG10 VSIG2 VWA1 WARS1 WASF2 WDR44 WDR7 WDR72 WIPI1 WSB2 WSCD1 WWTR1 XKR7 XPNPEP1 YARS1 YES1 YJU2B YWHAB YWHAH ZBTB1 ZBTB14 ZBTB18 ZBTB46 ZBTB7C ZBTB8A ZC3H12C ZC3HAV1 ZCCHC18 ZEB1 ZEB2 ZIC2 ZIC3 ZMAT1 ZNF275 ZNF366 ZNF467 ZNF469 ZNF488 ZNF521 ZNF524 ZNF592 ZNF703 ZNF710 ZNF77 ZNF775 ZNF792 ZNFX1 ZSCAN10 ZSCAN5A ZSWIM4 ZSWIM5 ZSWIM6 ZYX

Column: 44318_2025_409_MOESM3_ESM.xlsx-regulonTargets-ETS2
Genes (150): ABCA8 ACSS1 ACY3 ADAM15 ADORA1 ANKK1 ARNT2 ARSJ BCL6B BFSP1 C11orf16 C1QTNF1 C1orf87 CADM2 CCM2L CD34 CD93 CDH13 CDH5 CDH8 CFAP77 CFP CHST8 CITED1 CLVS1 CMKLR1 COBL COL8A1 CPM CPNE7 CRHR2 CSDC2 CSF2RB DCLRE1B DLX4 DOCK8 DPEP1 DPEP2 DPM3 DYSF EDIL3 EGFL7 ENTPD1 ESAM ETS1 EXOC3L2 F2RL3 FBXO32 FLI1 FLT4 FOXN4 GAL3ST1 GDPD5 GIMAP7 GLIS1 GRIK1 GRIN2B HNF1B HPCAL1 HSPA12B IGF1 IGFBP5 IL16 INPP1 ISM2 ITGA3 ITGB2 ITPKB JAG2 JAKMIP3 JPH4 KANK3 KAZALD1 KCNAB2 KCNC4 KDR KLF10 KLHL3 KRABD3 LFNG LGI2 LHX6 LHX9 LIMCH1 LIPM LMO2 LPL MLXIPL MYH11 MYO3B NFIA NFIB NKX2-4 NOL3 NPAS3 NRCAM NRP2 NT5E NXPH1 OCA2 PABIR3 PALD1 PAPPA PAQR5 PDLIM3 PEAK1 PHLDA2 PLCB2 POMC PPM1F PPP1R16B RAB3IL1 RAB3IP RAB7B RAI2 RASSF10 RGS5 SCUBE1 SEMA3G SH3RF3 SH3TC2 SHE SIPA1 SLC24A2 SLC52A3 SNRK STAT5A SYT6 TBC1D8 TFCP2L1 TFF1 TGFB3 TMCC3 TMEM63C TNP1 TNXB TPPP TRABD2A TRABD2B TRAF5 TRH TTC29 UBASH3B UGT8 VAMP5 VASH1 VEPH1 XKR7 ZNF385B ZNF438

Column: 44318_2025_409_MOESM3_ESM.xlsx-regulonTargets-ETV2
Genes (46): ACHE ARHGAP25 BTG2 C11orf87 CACNG7 CNTN1 CPM DUSP2 EMP1 EMX1 ETV2 FAM81A GPR65 GRAP2 GRIA1 GRIP2 HAS1 HESX1 HIVEP3 KBTBD11 KCND1 KDR KIAA0408 LGI1 LRRIQ1 MLC1 MYOM2 NTRK2 NXPH3 OLFM3 PAK3 SGIP1 SH2D5 SIM2 SNPH SP7 SPAG4 SPDYC SST SYNM THBS1 THBS4 TLE2 VGF ZNF565 ZNF77

Column: 44318_2025_409_MOESM3_ESM.xlsx-regulonTargets-ETV4
Genes (2221): AACS AADAT AAMP AATF ABCB6 ABCD1 ABCD3 ABCE1 ABCF1 ABHD6 ABLIM1 ABRACL ABT1 ACAA1 ACAA2 ACACA ACAT2 ACBD3 ACKR3 ACLY ACOT7 ACOX1 ACOX3 ACSBG1 ACSL3 ACSL4 ACTL10 ACTR2 ACTRT3 ACY1 ADAM15 ADAM19 ADCY2 ADCY8 ADGRG2 ADGRG5 ADIPOR1 ADISSP ADM2 ADNP2 ADORA1 ADORA2A ADPGK ADRA2A ADRA2C ADRM1 ADSL AEN AFF1 AGFG1 AGFG2 AGL AGO2 AGPAT2 AGPAT5 AHSA1 AIDA AIMP2 AJAP1 AK6 AKAP8 AKIP1 AKT1 ALAS1 ALDH1A3 ALG12 ALG14 ALG3 ALG5 ALKBH3 ALYREF AMD1 AMER1 ANAPC1 ANAPC15 ANG ANKLE2 ANKRD13A ANKRD29 ANKRD40 ANKRD6 ANKS1B ANOS1 ANP32A ANP32B ANP32E ANXA7 AOC1 AP1AR AP1M2 AP1S2 AP2S1 AP3B2 AP3D1 APC APCDD1 APEH APEX1 APIP APLNR APOC1 APOL3 ARAP1 ARF1 ARHGAP11A ARHGAP19 ARHGAP31 ARHGAP39 ARHGAP8 ARHGAP9 ARHGDIA ARHGEF1 ARHGEF16 ARHGEF19 ARHGEF35 ARHGEF39 ARHGEF5 ARIH2 ARL2BP ARL4D ARL5A ARL6IP1 ARL6IP6 ARL8B ARMC5 ARMC6 ARMC7 ARPC1B ARPC2 ARPC3 ARPC4 ARPC5L ARRB1 ASF1A ASPHD1 ASPHD2 ASS1 ASXL2 ATAD3A ATAD3B ATCAY ATF4 ATG101 ATG3 ATG5 ATG9A ATIC ATL2 ATP12A ATP13A3 ATP1A1 ATP1B3 ATP23 ATP2A2 ATP6V0A2 ATP6V0B ATP6V1B2 ATP6V1C1 ATP6V1E1 ATP8B4 ATPAF2 ATRNL1 ATXN2L ATXN7L3 AUP1 AURKAIP1 AURKC AVPI1 AXIN1 AXIN2 AZIN1 B3GALNT2 B3GAT1 B3GNT2 B3GNT5 B3GNT7 B4GALT2 B4GALT3 B9D1 BACE2 BAG3 BAG4 BAG6 BAK1 BANF1 BARX1 BATF3 BAX BAZ1A BBX BCAP31 BCAR3 BCAT1 BCCIP BCKDK BCL11A BCL11B BCL2L12 BCL3 BCL7C BDH1 BEND3 BFAR BHLHE22 BHLHE40 BLACAT1 BLOC1S6 BMP2 BMS1 BNIP2 BRI3BP BRMS1 BRPF1 BTF3 BTG3 BUD13 BUD31 BYSL C11orf24 C12orf75 C17orf58 C19orf84 C1GALT1 C1QBP C1orf159 C1orf174 C1orf94 C2CD4C C6orf132 C8orf33 C8orf76 C8orf82 CA12 CA2 CABLES1 CACHD1 CACNA1B CACNA1F CAD CALB1 CALCR CALM1 CALM3 CALN1 CAMK2N2 CAMKK2 CAMKV CAMSAP3 CANX CAP1 CAPN15 CAPRIN2 CARD11 CARMIL2 CARS1 CASP3 CBR3 CBX3 CCDC124 CCDC137 CCDC167 CCDC51 CCDC71L CCDC85B CCDC86 CCNA2 CCNB1IP1 CCNB2 CCNC CCND1 CCNE1 CCNF CCNH CCR6 CCT2 CCT3 CCT4 CCT8 CCZ1 CD164L2 CD1D CD2AP CD320 CD48 CD70 CD9 CDA CDC123 CDC25A CDC26 CDC34 CDC37 CDC42EP1 CDC42EP2 CDC42SE1 CDC45 CDC6 CDCA7L CDCP1 CDH2 CDH20 CDH4 CDH8 CDK2AP1 CDK2AP2 CDK4 CDK5R1 CDK7 CDK9 CDKL5 CDKN3 CDON CDR2L CDV3 CEBPB CELF2 CENPN CENPV CEP170B CEP55 CER1 CERS2 CERS4 CFAP45 CFLAR CHAC2 CHCHD10 CHCHD2 CHCHD3 CHCHD4 CHCHD7 CHL1 CHMP1A CHMP2B CHMP4C CHORDC1 CHST1 CHST8 CHSY1 CHUK CINP CISD2 CISD3 CLASRP CLCN4 CLDN11 CLDN6 CLDN7 CLIC1 CLINT1 CLMP CLN6 CLPP CLPTM1L CLTA CLTC CLUH CLVS2 CMAS CMPK1 CMTM4 CMTM6 CNDP2 CNIH3 CNKSR3 CNOT1 CNOT10 CNOT3 CNOT7 CNPY2 CNTNAP1 CNTNAP2 COA6 COASY COCH COL27A1 COL5A2 COLGALT1 COMMD5 COMTD1 COPS3 COPS7B COQ3 CORO2A CORO2B CORO7 COX11 COX16 COX17 COX7A2L COX7B CPT1A CPXM2 CRABP1 CREBL2 CRLF1 CRMP1 CRYBB1 CSE1L CSK CSNK1G2 CSRNP1 CTCF CTDNEP1 CTDP1 CTNNAL1 CTPS1 CTR9 CTSK CTU2 CUL4A CUX2 CWC27 CXCR4 CYB5B CYB5R2 CYC1 CYCS CYGB CYP26A1 CYRIB DACT2 DAXX DAZAP1 DBF4 DBI DBNDD1 DCAF13 DCAF15 DCLK1 DCPH1 DCTPP1 DCUN1D1 DCUN1D5 DDA1 DDR1 DDT DDX1 DDX10 DDX18 DDX21 DDX23 DDX24 DDX27 DDX31 DDX39A DDX46 DDX49 DDX51 DDX55 DDX56 DEF6 DENND2B DENND4B DENR DEPDC1B DERL1 DESI1 DESI2 DGKZ DGUOK DHCR24 DHCR7 DHX15 DHX16 DHX33 DHX37 DHX9 DIAPH1 DIAPH2 DIMT1 DIO3 DIS3 DKC1 DKK1 DKK4 DLAT DLGAP3 DLGAP5 DLL3 DNAAF5 DNAJA2 DNAJA3 DNAJA4 DNAJB11 DNAJB5 DNAJC2 DNAJC25 DNAJC7 DNAJC8 DNM2 DNMT3B DNTTIP2 DOCK5 DOHH DOLPP1 DPH2 DPH3 DPM1 DPP3 DPP9 DPPA2 DPPA4 DPYSL4 DPYSL5 DR1 DRC4 DRGX DSCAM DSEL DTNA DTYMK DUS3L DUSP10 DUSP16 DUSP4 DUSP5 DUSP7 DUT DVL1 DYNC1LI1 E2F1 E2F4 E2F7 EBP ECD ECHDC3 ECSIT ECT2 EDA EEF1B2 EEF1E1 EEIG2 EFHD2 EFNA2 EFTUD2 EGF EGLN3 EHD4 EI24 EIF1 EIF1AX EIF2A EIF2B1 EIF2B2 EIF2S1 EIF2S2 EIF2S3 EIF3A EIF3B EIF3G EIF3I EIF3M EIF4A1 EIF4A3 EIF4B EIF4E EIF4E2 EIF4G1 EIF4G2 EIF4H EIF5 EIF5B EIF6 ELFN1 ELK3 ELL2 ELOF1 ELOVL1 ELOVL2 ELOVL6 EMC6 EMC8 EMG1 EML4 EMX1 ENC1 ENO1 ENOPH1 ENPP1 ENSA ENY2 EOGT EOMES EPB41L4B EPDR1 EPHA1 EPHA2 EPHA4 EPHX1 EPHX3 EPN1 EPS8L1 ERBB4 ERGIC2 ERH ERICH1 ERICH2 ERO1A ERO1B ESPL1 ESRP1 ESRRA ESYT3 ETF1 ETS1 ETS2 ETV1 ETV4 ETV5 ETV6 EVX1 EXOSC2 EXOSC3 EXOSC4 EXOSC5 EXOSC6 EXOSC9 F11R F13A1 F2RL1 F3 FABP5 FADD FAM120A FAM133B FAM167A FAM167B FAM169A FAM177B FAM20B FAM219A FAM222A FAM24B FAM3C FANCA FARP1 FARSA FARSB FASN FASTKD2 FASTKD4 FASTKD5 FAXC FBL FBLIM1 FBLN5 FBXL19 FBXO15 FBXO34 FBXO45 FBXO5 FCF1 FDFT1 FDPS FEN1 FERMT2 FEZ1 FGD6 FGF12 FGF13 FGF17 FGF4 FGF8 FHL1 FHOD1 FIG4 FKBP11 FLAD1 FLVCR1 FLVCR2 FMN1 FNBP1L FOXC1 FOXF2 FOXL2 FOXM1 FOXO1 FPGS FSCN1 FST FSTL1 FTH1 FTSJ1 FTSJ3 FUOM FUT1 FXYD5 FYRD1 FZD7 FZD8 GAB2 GABRA5 GABRB2 GABRB3 GAD1 GADD45A GAL GALE GALNT13 GAR1 GAREM2 GART GAS2L1 GATA6 GATAD2A GCLC GCNT1 GDF3 GEMIN5 GEMIN6 GEMIN7 GFER GFPT1 GIN1 GINS2 GIT1 GJA1 GJD3 GLO1 GLRX3 GLRX5 GLYAT GMIP GMPPB GNA11 GNA12 GNAI1 GNAL GNAO1 GNAZ GNB1 GNB1L GNB2 GNG10 GNG4 GNL2 GNL3 GNL3L GNPNAT1 GOLGA3 GOLPH3 GOSR2 GOT2 GPATCH2L GPATCH4 GPHRB GPN2 GPN3 GPR176 GPR3 GPR83 GPT2 GPX4 GRAMD1A GRAMD1B GRAP2 GRB10 GRB2 GRID2 GRK2 GRM2 GRM4 GRP GRPEL1 GRPEL2 GRPR GRTP1 GRWD1 GSC GSE1 GSK3A GSPT1 GSR GSTA4 GSTO1 GSTT2B GTF2A2 GTF2E2 GTF2H3 GTF3C5 GTPBP4 GYG1 GYPC GYPE H1-3 H1-4 H2AC25 H2AX H2AZ1 H4C9 HAPLN1 HAS2 HAUS6 HBEGF HBS1L HCFC1 HCST HDDC2 HDGF HEATR1 HEBP2 HES1 HES6 HHEX HIGD1A HIP1R HIRA HIVEP3 HK1 HLX HMBS HMGA1 HMGB3 HMGCR HMGCS1 HMMR HMOX2 HNRNPA3 HNRNPC HNRNPD HNRNPF HNRNPL HNRNPM HNRNPU HOMER1 HOMER2 HPRT1 HPSE HRAS HS3ST4 HS6ST1 HSD11B2 HSP90AA1 HSP90AB1 HSP90B1 HSPA4 HSPA5 HSPA8 HSPA9 HSPBP1 HSPD1 HSPE1 HSPH1 HTATIP2 HYCC2 HYOU1 IARS1 ICAM1 ICMT IDH1 IDI1 IER3 IER5 IFI30 IFRD2 IGFBPL1 IGSF8 IL13RA1 IL17RD IL21R ILF3 IMP3 IMP4 IMPA1 IMPDH2 INF2 INPP4A INSIG1 IP6K3 IPO11 IPO4 IQSEC2 IRAK1 IREB2 IRF6 IRGQ ISG20L2 ISOC2 ITGA4 ITGA5 ITGA9 ITGB5 ITPA ITPK1 ITPR3 ITPRIPL2 JADE2 JAM3 JMJD6 JPH1 KARS1 KAT2B KATNB1 KAZN KCMF1 KCNG1 KCNIP3 KCNJ10 KCNK1 KCNMB4 KCNQ3 KCNV1 KCTD14 KCTD2 KCTD5 KDF1 KHSRP KIAA0040 KIAA0408 KIAA0930 KIAA2013 KICS2 KIF1A KIF1C KIF21B KIF2A KIF3C KIF9 KIFC3 KLF16 KLF8 KLHL6 KLRG2 KMT5A KNOP1 KRAS KREMEN2 KRR1 KRT20 KRT8 KSR1 KTI12 KXD1 KYAT3 L1CAM L1TD1 LAD1 LAGE3 LAMB3 LAMTOR1 LANCL2 LAPTM4B LARP1B LARP4 LARP4B LAS1L LAX1 LBR LCK LDB2 LDHB LDLRAD4 LDLRAP1 LEFTY1 LEFTY2 LEMD1 LENG9 LEO1 LGR5 LHX1 LIFR LIMA1 LIMD2 LIMK1 LIN7C LIPG LIX1 LIX1L LLPH LMCD1 LMNB1 LMNB2 LMO1 LNP1 LNPEP LONP1 LONRF1 LONRF3 LOXL4 LPCAT1 LPGAT1 LRFN4 LRIG1 LRIG3 LRP10 LRP11 LRP8 LRPPRC LRR1 LRRC2 LRRC3 LRRC4C LRRC59 LRRC8A LRRK1 LRWD1 LSG1 LSM1 LSM10 LSM12 LSM14A LSM2 LSM3 LSR LTAP1 LTB4R LTV1 LYAR LYSET LZTS1 M6PR MAD2L1 MAD2L1BP MAD2L2 MAF1 MAFA MAFG MAGI3 MAGOH MAK16 MALSU1 MAMLD1 MAN1A1 MANBAL MANEA MANF MAP2K1 MAP2K3 MAP3K3 MAP3K4 MAP3K9 MAP4K1 MAP7 MAPK6 MAPK8IP1 MAPK9 MAPKAPK3 MARK2 MARS2 MASTL MATN3 MAX MAZ MBNL3 MBOAT7 MCAM MCC MCM10 MCMBP MCOLN1 MCRIP2 MCRS1 MDFI MDGA2 MDH1 MDM2 MDN1 MED1 MEGF11 MERTK MESP1 METAP2 METTL1 MEX3D MFAP3L MGAT5B MGST1 MGST2 MID1IP1 MID2 MIEF1 MIF MIMS1 MIXL1 MKX MLEC MLF2 MLPH MLX MLXIP MLYCD MMADHC MMP2 MMP25 MMS19 MND1 MNS1 MORC4 MORF4L1 MPV17L2 MRFAP1 MRM1 MRM2 MRTO4 MSH6 MSI1 MSMO1 MSN MSRB1 MTA2 MTFR1 MTMR12 MTMR2 MTRF1L MTUS1 MVK MXD3 MXD4 MXRA5 MYB MYBBP1A MYBL2 MYC MYCBP MYD88 MYDGF MYG1 MYL12A MYL12B MYO19 MYO1B MYO5B MZT1 NAA10 NAA15 NAA20 NAA50 NAA60 NABP2 NACC1 NALF2 NAMPT NAP1L4 NAPG NARS1 NASP NAT10 NBL1 NCAPD2 NCAPG2 NCBP1 NCLN NCOA1 NCS1 NDC1 NDEL1 NDST1 NDUFB10 NDUFB7 NDUFC1 NDUFC2 NDUFS5 NDUFS7 NEFM NEK6 NELFB NEMP2 NETO2 NF2 NFASC NFE2 NFKBIA NFKBIB NGDN NHLH2 NHP2 NIFK NIP7 NIPA2 NKAIN1 NKRF NKX1-2 NLE1 NLRP12 NMD3 NME1 NME2 NOB1 NOC2L NOC4L NOCT NODAL NOG NOL10 NOL11 NOL12 NOL6 NOL7 NOLC1 NOP10 NOP14 NOP16 NOP2 NOP56 NOP58 NOP9 NOS1 NOTCH1 NOTUM NPAT NPM3 NQO1 NR1H2 NR2C2AP NR2F6 NRAS NRP2 NSA2 NSDHL NSMF NSUN2 NSUN5 NT5DC3 NTAN1 NTMT1 NTN1 NTN4 NTNG2 NTS NUAK1 NUCKS1 NUCLEOLIN NUDC NUDT15 NUDT21 NUDT5 NUDT9 NUFIP2 NUP107 NUP153 NUP155 NUP160 NUP188 NUP205 NUP37 NUP50 NUP54 NUS1 NUTF2 NXN NXT1 OAT OAZ1 ODAD2 ODC1 OGDHL OGFOD2 OLFM1 OLFM2 OPA1 OR5AU1 ORC2 OSBPL6 OSGIN2 OSMR OSTC OSTF1 OTUD4 OTX2 OXTR P3H2 PA2G4 PABIR2 PABPC4 PACSIN3 PAGR1 PAH PAICS PAIP2 PAK1IP1 PALD1 PALM3 PAM16 PANK3 PANX1 PAPOLA PAPSS2 PATL1 PAX9 PAXIP1 PBXIP1 PCBP1 PCBP2 PCDH10 PCDH19 PCDHA13 PCGF1 PCGF2 PCK2 PCMT1 PCOLCE2 PCSK1 PCYOX1L PCYT2 PDCD10 PDCD11 PDCD2L PDCD6 PDE6G PDGFRA PDHA1 PDIA5 PDLIM7 PDP2 PDS5A PDX1 PDZD4 PDZD8 PEDS1 PEG10 PELI1 PELP1 PER1 PES1 PFAS PFDN2 PFDN4 PFDN6 PFN1 PGAM1 PGAM5 PGAP2 PGCKA1 PGK1 PGM2L1 PGP PHAX PHB1 PHB2 PHF10 PHF5A PHLDA2 PHLDB2 PHOX2A PHYHIPL PIGBOS1 PIGW PIH1D1 PIK3AP1 PIK3C2A PIK3R1 PIK3R5 PIKFYVE PIM1 PIM2 PIM3 PINX1 PIP4K2C PIP5K1A PITPNC1 PITX2 PKIB PKM PKMYT1 PKN3 PKP3 PLA2G3 PLAU PLBD1 PLCB3 PLCXD3 PLEKHJ1 PLEKHN1 PLK1 PLK3 PLLP PLPP4 PLPPR2 PLRG1 PLSCR1 PLXNA1 PLXNA2 PMAIP1 PMEPA1 PMM2 PNN PNO1 PNP PNPLA3 POLB POLDIP2 POLR1D POLR1G POLR2B POLR2C POLR2D POLR2F POLR2H POLR2I POLR3A POLR3D POLR3E POLR3H POLR3K POLRMT POM121 POM121C POMP POP1 POP7 POU2F2 POU2F3 PPAN PPAT PPEF1 PPIA PPID PPIF PPIH PPIL1 PPM1A PPM1G PPP1CA PPP1CC PPP1R14B PPP1R15B PPP1R18 PPP1R3B PPP2R1A PPP2R2C PPP2R2D PPP3R1 PPP4C PPP4R2 PPP4R3A PPP6C PPP6R1 PPP6R3 PPRC1 PRCC PRDM1 PRDM14 PREB PRELID3B PREX1 PRICKLE1 PRKAR2A PRKCD PRKD3 PRKX PRMT1 PRMT3 PROSER1 PROSER2 PRPF19 PRPF31 PRPF38A PRPF38B PRPF4 PRPF40A PRPS1 PRR11 PRR9 PRRC2C PSAT1 PSMA2 PSMA3 PSMA5 PSMA7 PSMB1 PSMB2 PSMB3 PSMB5 PSMB6 PSMC1 PSMC2 PSMC3IP PSMC4 PSMC6 PSMD1 PSMD11 PSMD12 PSMD13 PSMD14 PSMD3 PSMD6 PSMD7 PSMD9 PSME3 PSME4 PSMG3 PSMG4 PSRC1 PTBP1 PTBP3 PTCHD1 PTDSS1 PTGES2 PTPN11 PTPN12 PTPN2 PTPRM PTRH2 PTS PTTG1 PUF60 PUM2 PUM3 PUS1 PUS7 PUSL1 PWP1 PXN PYCARD PYCR2 PYM1 PYURF QPCT QSOX2 QTRT1 RAB11FIP4 RAB11FIP5 RAB15 RAB18 RAB1B RAB20 RAB34 RAB35 RAB39A RAB3B RAB5C RAB7A RAB9A RABEPK RABGGTB RACK1 RAD21 RAD23A RAD23B RAD54L RAI14 RALA RALBP1 RANGAP1 RANGRF RAP2B RARG RARS1 RASGEF1A RASL11A RASSF10 RASSF3 RASSF8 RAVER1 RBBP4 RBFOX3 RBM14 RBM27 RBM28 RBM8A RBP5 RCAN2 RCAN3 RCC1 RCC2 RCL1 RDX REEP4 RELL1 REXO1 REXO4 RFC2 RFFL RFPL3 RFWD3 RGMB RGS16 RGS19 RHBDF2 RHEBL1 RHOBTB3 RHOF RHOG RIF1 RIMS3 RIMS4 RINL RINT1 RIOK1 RIPK2 RIPK4 RLIM RMDN2 RMDN3 RNASE4 RNASEH1 RND3 RNF10 RNF125 RNF126 RNF138 RNF14 RNF145 RNF168 RNF19B RNF220 RNF24 RNF26 RNF34 RNF4 RNF44 RNMT RNPS1 ROR2 RP9 RPF1 RPF2 RPIA RPP38 RPRD1A RPUSD1 RRAS2 RRBP1 RRM2 RRP12 RRP15 RRP1B RRP36 RRP9 RRS1 RSL1D1 RSL24D1 RSPO3 RTEL1 RTKN RTL1 RUNX1 RUNX3 RUSC1 RUVBL2 RWDD1 S1PR3 SACK1F SACK1G SACK1H SACM1L SACS SAE1 SALL3 SAMD1 SAPCD2 SARS2 SART1 SAV1 SAXO2 SBDS SCAMP3 SCARB1 SCARF2 SCART1 SCD SCNM1 SCRN1 SDC1 SDF2L1 SDHAF1 SDHB SEC11C SEC23B SEC24D SEC61A1 SEC61G SEMA4B SEMA5A SENP3 SEPHS1 SERHL2 SERINC2 SERINC5 SERP1 SERPINE2 SESN2 SET SETD3 SETD4 SETD6 SF3A1 SF3A3 SF3B2 SF3B4 SF3B5 SFPQ SFRP2 SFSWAP SFT2D1 SFXN1 SGTA SGTB SH2B3 SH3BP1 SH3BP4 SH3GL1 SH3RF1 SHB SHC1 SHISA6 SHISA9 SHMT1 SHMT2 SHOX2 SIAH2 SIGMAR1 SIVA1 SKA1 SKA2 SKIL SLC11A1 SLC15A4 SLC16A5 SLC17A9 SLC19A1 SLC1A5 SLC20A2 SLC25A1 SLC25A13 SLC25A15 SLC25A24 SLC25A25 SLC25A32 SLC25A33 SLC25A38 SLC25A39 SLC25A44 SLC25A5 SLC27A4 SLC2A6 SLC2A8 SLC33A2 SLC35A3 SLC35A4 SLC35B1 SLC35F2 SLC35G1 SLC36A1 SLC38A1 SLC38A5 SLC39A1 SLC39A14 SLC39A8 SLC43A1 SLC44A1 SLC45A4 SLC46A3 SLC4A2 SLC4A7 SLC52A2 SLC5A6 SLC5A9 SLC61A1 SLC68A1 SLC6A15 SLC6A6 SLC71A1 SLC71A2 SLC7A1 SLC7A10 SLC7A14 SLC7A5 SLC7A6 SLC9B2 SLCO2A1 SLIRP SLTM SLX9 SMAD7 SMCO4 SMG5 SMIM12 SMIM13 SMIM15 SMIM24 SMNDC1 SMS SMU1 SNAI1 SNAP23 SNAPC4 SNCB SNRNP40 SNRPA SNRPA1 SNRPB SNRPB2 SNRPC SNRPD1 SNRPD2 SNRPF SNRPG SNRPN SNTG1 SNTG2 SNU13 SNX16 SNX18 SNX25 SNX5 SNX9 SOCS1 SOCS3 SOCS7 SOWAHC SOX17 SP5 SP8 SPATS2L SPDL1 SPINT1 SPRED1 SPRED2 SPRING1 SPRY1 SPRY4 SPSB2 SRC SREBF1 SREK1IP1 SRM SRP19 SRP68 SRP72 SRPK1 SRPRA SRRM1 SRSF2 SRSF9 SRXN1 SS18L2 SSNA1 SSR1 SSR3 SSR4 SSRP1 SSTR2 SSU72 SSUH2 ST3GAL2 ST3GAL4 ST6GAL1 ST8SIA1 ST8SIA4 ST8SIA6 STAC2 STARD10 STARD7 STAU1 STEAP3 STEEP1 STIL STIM2 STK11IP STK24 STK31 STK32B STOML2 STRAP STYK1 SUPT16H SURF4 SURF6 SUSD3 SUZ12 SWAP70 SYAP1 SYN1 SYNCRIP SYNJ2BP SYPL1 SYT13 SZRD1 TACC3 TAF13 TAF1D TAF4B TAF5L TAF9 TAGLN2 TAGLN3 TALDO1 TAOK3 TARS1 TBC1D16 TBC1D9 TBL1XR1 TBL3 TBX22 TBX6 TBXA2R TC2N TCF20 TCF4 TCF7 TCOF1 TCP1 TCP11L1 TDG TDRD7 TEAD1 TEAD4 TELO2 TEN1 TEX10 TFAM TFB2M TFDP1 TFRC TGFA TGFB1 TGIF1 TGM1 THAP1 THAP11 THAP4 THBS2 THEMIS2 THOC5 THOC7 THOP1 THUMPD1 THY1 TIAL1 TIGAR TIMM10 TIMM13 TIMM17A TIMM21 TIMM23 TIMM44 TIMM50 TIMM8A TIMM8B TIMM9 TLE1 TLE3 TLX3 TM9SF3 TMA16 TMA7 TMBIM1 TMBIM6 TMC6 TMED2 TMEM102 TMEM107 TMEM11 TMEM126A TMEM132E TMEM150C TMEM154 TMEM170A TMEM183A TMEM198 TMEM223 TMEM243 TMEM266 TMEM33 TMEM39A TMEM41A TMEM52 TMEM74 TMOD1 TMOD3 TMPO TMSB4X TMX1 TMX2 TNFRSF11A TNFRSF21 TNFRSF8 TNIK TNIP2 TNPO2 TNS2 TNS4 TOE1 TOMM20 TOMM22 TOMM40 TOMM5 TOMM6 TOMM7 TOMM70 TOP1 TOP1MT TOR1A TOR3A TOX2 TP53BP2 TP53I13 TP53INP2 TPD52 TPST2 TPX2 TRA2B TRABD TRABD2B TRAF2 TRAF3IP2 TRAF4 TRAF7 TRAM1 TRAPPC10 TRAPPC5 TRAPPC8 TRIAP1 TRIB1 TRIB3 TRIM28 TRIM39 TRIM7 TRIM71 TRIOBP TRIP10 TRIP13 TRMT1 TRMT10C TRMT44 TRMT6 TRMT61A TRMU TRNP1 TRNT1 TRPS1 TRPV4 TRUB1 TSKU TSPAN13 TSPAN17 TSPO TSR1 TSSC4 TTC27 TTC39B TTC7A TTC9 TTF1 TTL TTYH3 TUBA1C TUBA4A TUBB2A TUBB2B TUBB4B TUBG1 TUFM TUSC2 TWF2 TXLNG TXNDC17 TXNDC9 TXNRD1 TYW3 U2AF2 U2SURP UAP1 UAP1L1 UBA2 UBA52 UBAC1 UBAP2 UBE2D2 UBE2F UBE2G2 UBE2J2 UBE2K UBE2L3 UBE2M UBE2N UBL3 UBL4A UBL5 UBQLN1 UBTD1 UCHL5 UCK2 UGCG UNC13A UNC50 UPK3A UQCRH UQCRQ URB1 URM1 UROD USB1 USF3 USP1 USP10 USP14 USP18 USP3 USP39 USP7 UTP14A UTP15 UTP18 UTP20 UTP3 UTP4 UTP6 VAMP8 VANGL1 VANGL2 VARS1 VASP VAV2 VCF2 VCP VDAC1 VDAC2 VEGFB VKORC1L1 VMA21 VOPP1 VPS4A VRTN VWA2 WARS1 WBP1 WBP2 WDR1 WDR12 WDR18 WDR3 WDR4 WDR43 WDR45B WDR46 WDR5 WDR55 WDR5B WDR74 WDR75 WDR77 WDR82 WFS1 WLS WNT3 WNT5A WNT9B WRAP73 WSB2 WWC2 WWP1 XBP1 XCL2 XPO1 XPO5 XPO6 XPOT XRCC5 XRCC6 XRN2 XYLT1 YARS1 YBX1 YBX2 YBX3 YES1 YIF1A YME1L1 YRDC YTHDF1 YWHAB YWHAH ZAP70 ZBBX ZBED4 ZBTB18 ZBTB2 ZBTB21 ZBTB8A ZC3H15 ZC3HAV1 ZCCHC12 ZCCHC17 ZDHHC12 ZDHHC13 ZDHHC18 ZDHHC2 ZDHHC20 ZDHHC5 ZDHHC6 ZDHHC9 ZFAND1 ZFAND2A ZFP42 ZIC2 ZIC3 ZIC5 ZKSCAN2 ZMPSTE24 ZMYND19 ZNF121 ZNF146 ZNF195 ZNF202 ZNF263 ZNF267 ZNF275 ZNF48 ZNF480 ZNF511 ZNF576 ZNF587B ZNF593 ZNF597 ZNF598 ZNF622 ZNF668 ZNF710 ZNF74 ZNF792 ZNF829 ZNHIT2 ZPR1 ZSCAN10 ZSCAN5A ZSWIM5 ZWILCH ZYX

Column: 44318_2025_409_MOESM3_ESM.xlsx-regulonTargets-ETV6
Genes (42): ALOX12 ATOH8 COL6A5 DAAM1 DACT1 DLL4 DNAH1 DUSP5 DYSF EHD3 EMX1 EN1 EPN3 ETV6 FLT4 FREM1 FST GDF6 GYG1 HRH2 IRX3 JAG2 KCNG1 KCNH5 KCNJ13 LGR5 LRRC15 NCKAP5 NR0B1 NRSN1 PEX11A PIK3R1 PLEKHA6 PPP1R16B PRX PTGDR2 PXYLP1 SLC37A2 TMIE TSPO TTC39B ZNF521

Column: 44318_2025_409_MOESM3_ESM.xlsx-regulonTargets-EVX1
Genes (78): ABCC9 ABCG2 AK5 ASIC2 B4GALT6 BHLHE40 CA12 CAMKV CDH10 CDX1 CHMP4C CLDN11 CNGA4 CPT1A DIRAS2 DKK1 DNER DUSP2 EOGT EOMES EPHA1 ETS1 EVX1 FAM13C FGF4 FLRT1 FOXO1 FST GABRB2 GAD1 GALNT15 HERC6 HGF IL15 IL7R IRF1 KCNK1 KL KRT20 LCK LMCD1 LTF LYPD1 MAPT MIXL1 MMP9 MSGN1 MSX1 MSX2 NEFM NKD1 NOTUM NPAS2 NXPH4 POU5F1B PTCHD1 SERPINE1 SEZ6L SFN SHOX2 SIX2 SLC1A1 SLCO2A1 SOX8 SP5 SP8 SYT4 TACR3 TBX22 TBX3 THSD7B TMEM154 TRAF3IP2 USP18 VAMP8 VIPR1 VSTM2A YBX2

Column: 44318_2025_409_MOESM3_ESM.xlsx-regulonTargets-EVX2
Genes (34): AGBL4 ANKRD44 ART5 BAALC C6orf141 CD4 CDH7 CNBD1 CPA6 CYSLTR2 DNAI3 DOK5 EGR3 EVX2 FLRT1 GLI1 GPC5 HOXA10 HOXC6 KCNAB2 LOXL4 MAP2 MME MMP17 MYBL1 NDST3 NFKBIZ NTRK2 PDE11A PHKA1 PRRX1 RMDN2 SERTAD4 TRIM17
